Paper: PMC12417832 (part 1 of 2)
Source: Rummagene, which extracts columns of genes from supplementary tables. Genes are given as human symbols even where the study used another organism, and not in the table's order.

Column: noaf033_suppl_supplementary_tables.xlsx-Supp_Table4-Unnamed_1
Genes (217): PRKCE, H1-4, AMPD2, SEPTIN2, BSG, SEC31A, EPN1, VCL, HSPD1, TNR, KIAA1549L, NCAM1, CCNY, SLC4A10, HDGFL2, GABRA3, SNTB1, USP5, RPLP2, TPPP, POGZ, ANK2, NUMA1, STX1A, HNRNPH1, MAP6, SYNPO2, HBB, BCLAF1, HMGN3, WASHC2A, HBA1, TOP2B, HS1BP3, AHNAK, DLG2, AQP4, ADD2, AGAP2, STX7, TRIM2, CANX, TJAP1, TGOLN2, ABLIM2, FAM171A2, RYR2, SNTA1, MAPK8IP3, SRRT, FAM76B, GFAP, IQSEC1, MADD, MAP4, GAPDH, PEBP1, EIF3C, DYNC1LI1, RMDN3, SRRM1, NUCKS1, IMPA1, L1CAM, BCL2L13, CD2BP2, CEP170B, SLC7A14, CAMSAP2, ARHGAP39, BSN, BTBD8, DBNL, YWHAE, SNX4, CEP170, TUBB2B, MYL12B, EPS15L1, EIF3G, DYNC1I1, PDS5B, DKC1, SPP1, KCNB1, CAMK2A, PAFAH1B2, PCLO, RIMBP2, RPH3A, NUMBL, RELCH, NOP58, ARHGAP12, ARHGAP23, PGM3, PLCB1, PTPRR, RPS3, HMGA1, GABBR1, SRRM2, SLC32A1, CC2D1A, PPIG, ADAR, CAMK2G, PSD, MAPRE2, IRF2BPL, RPLP0, NOLC1, HK1, EPB41L3, NSF, DDN, ARHGEF6, VAMP2, DMXL2, CNKSR2, BAG6, DCTN1, CRYAB, SF1, ARHGEF2, RRAS2, CBX3, NAGK, SEPTIN5, USP8, TUBA1A, BIN1, CEP68, RFTN1, PRRT2, RSL1D1, EEF1D, SZRD1, PALM, CAMK2B, NPDC1, SORBS1, ENO1, PRKCB, SMARCC2, DST, SGIP1, SEPTIN7, BRD3, ACTB, ARHGAP17, ANP32B, DLGAP1, SYT1, BASP1, PRKACA, ADD3, SNAP91, HEATR5B, VIM, NDRG2, ADD1, PGM2L1, MAP1A, KPNA3, ANKRD34A, PPP6R3, CHAMP1, RBM39, RGS7, NES, YWHAG, PRKCG, SYN1, DCTN2, DCLK2, LSP1, SCRIB, RTN3, FAM171B, CBARP, SHANK1, ARFGEF3, EHD3, NBEA, DMTN, CD44, PNKP, SYNM, PACSIN1, PRKCA, PSD3, CEND1, SRSF6, G3BP1, PACS1, DBN1, CTNNA2, KIF2A, CTNNA1, SLC9A1, LIMA1, NRCAM, GABBR2, PAK1, MPP2, VPS35, PSMD1, MATR3, LRRC47, SRCIN1, PPFIA3, MYO5A, TMPO, HNRNPD, CAMK2D, DAP

Column: noaf033_suppl_supplementary_tables.xlsx-Supp_Table5-Unnamed_1
Genes (80): STX7, FAM171B, HDGFL2, KIF2A, ADAR, YWHAE, DMXL1, ENO1, WASHC2A, PSMD1, TJP1, DBN1, USP8, CAMSAP2, FTH1, LRRC47, TRIM2, NUMBL, NUCKS1, KRI1, TUBA1A, RMDN3, SEC31A, PTPRR, SORBS1, GAPDH, ARHGAP23, TOP2B, VPS35, DBNL, PRKCA, EIF3C, KPNA3, MAP4, SNX4, DST, ADD1, MPP2, MATR3, DCTN1, BCL2L13, BSG, CARHSP1, CADM4, DCLK2, CBX3, SNTA1, NDRG2, DCTN2, HSPD1, HMGN3, TMEM132A, CC2D1A, UBR4, TUBB2B, ADD3, MAPK8IP3, AQP4, TNR, ARHGAP39, LMNA, CEP170, CANX, PPP6R3, USP5, NAGK, EPS15L1, AP3D1, FKBP4, PPA2, HBB, ACTB, EIF3G, MYL12B, RRAS2, CRMP1, AMPD2, SEPTIN2, CHGB, TGOLN2

Column: noaf033_suppl_supplementary_tables.xlsx-Supp_Table6-Unnamed_1
Genes (56): PPM1G, PTPN6, NUDT16, IMPA1, PPP2CB, PPP4R4, MTMR2, ILKAP, MTMR12, SET, SSU72, PPFIA3, URI1, UBLCP1, PPM1H, ACP2, PFKFB2, DUSP3, BPNT1, PPP1R10, PPP4R3A, ELFN2, INPP4A, PTPRC, PHACTR4, PTEN, PPA1, INPPL1, DNAJC6, PPP2R5E, PTP4A1, PTPRD, PGAM5, PPP4R2, PPP3CA, CTDSPL2, ANKRD44, PON1, PDXP, SIRPA, SBF1, MDP1, PPP6R1, PPP1R8, PDPR, PPP1R21, OCRL, TIGAR, SBF2, PUDP, FBP1, PPP1R9A, PPP4R1, PPFIA2, MTM1, ENTPD5

Column: noaf033_suppl_supplementary_tables.xlsx-Supp_Table7-Unnamed_3
Genes (573): DDX42, EDC4, ARHGEF11, TOMM70, RRM2, SOX10, EPS15L1, DNAJA1, PRRC2A, PALS1, EIF5A, PXN, PPFIBP1, NOC2L, XRCC1, SPTBN1, KHDRBS1, SP100, HMGA1, DNAJB11, UNG, RRP1B, ATP6V1E1, CLASP2, SSRP1, PURB, ARHGAP12, GBF1, FOSL2, GDI1, HSP90AB1, SMARCC2, SLTM, CENPF, TP53BP1, TTK, EEF1B2, RCC1, RALGAPA1, LIG1, ZC3H14, FGD1, ADAR, POGZ, PRPSAP2, PPP1R9B, LUC7L, TUBB4A, ILKAP, PRPF3, DKC1, SMARCA4, SEPTIN4, LIG3, SPTAN1, CASK, HMGB1, NAP1L4, PCYT1A, FASN, DMXL1, RBM26, RPL14, PARP1, RBM5, WAC, RPS6KA3, EBAG9, SRSF9, MARK3, EPB41L3, PDCD4, DPYSL3, ARHGAP17, PRKAR2A, SRSF4, PDCL, CPSF4, DHCR7, ZNF609, RIPK1, N4BP1, PRKRA, ARGLU1, MAPK14, URI1, TXLNG, HSPH1, DFFA, GAPDH, TJAP1, CAMSAP1, NUP98, HAUS6, NUFIP2, CEP170, UNC45A, PHF2, WDR43, TCOF1, ERCC5, NCAPG, PRKACA, ZBTB7A, PDHA1, MTDH, PABIR2, CWF19L2, SRRT, RSF1, PSMC3, ENAH, PAK2, NOP56, CAST, PML, NKTR, HNRNPH1, AAK1, CALD1, SDAD1, COPB2, CHAMP1, HNRNPUL1, RMDN3, CLK3, PRKDC, PDS5B, PPAN, PRKAB1, PRPSAP1, PCBP2, LMNA, CHD4, STMN1, HUWE1, NIPBL, REEP3, DPYSL2, HNRNPA1, NOP58, RB1, UBE2O, SCAF1, PHLDA2, CAVIN1, SNTB1, MVD, SRRM1, PRRC2B, TARS1, EIF4E, EIF4G1, RBM15, MTA2, KPNA2, SZRD1, GPSM1, RBM39, MAP2, PRP4K, PPA2, MYH11, HYOU1, ATRX, ITGA4, RTN4, SRSF2, CNOT12, CDK17, STAT1, SUGP2, ILF3, EIF3G, FNBP4, MDC1, RBMX2, NRDC, CSNK2B, SLK, H1-10, EIF4B, MAT2B, CTNNB1, CSTF3, MYH9, NIBAN2, INCENP, MAP3K7, HNRNPK, BAG6, NUCLEOLIN, RRAS2, TFIP11, C1orf52, DDX51, FUNDC2, CTBP2, APIP, NCOA5, TICRR, AFF4, MAP2K2, DBN1, HIRIP3, UBTF, NES, PHRF1, VIM, PSMD11, DIDO1, MEIS1, USP8, PSMA3, CDK5RAP2, RBM25, CCAR2, YEATS2, TRIM28, MIDEAS, AAAS, ITPRID2, AGFG1, LUC7L2, EIF4H, BAD, ZNF318, TCF12, NUP160, ZC3H11A, LARP1, PNN, SNW1, STK11IP, TSSC4, BABAM1, MPZL1, MARCKS, NOLC1, CTR9, SPATS2L, SEPTIN2, CANX, SSR1, CLN6, UBE2J1, CDC37, SENP3, FOXK1, NEMF, PBRM1, TXLNA, PPIA, THRAP3, YTHDC1, MEPCE, AMPD2, KIF21A, UBXN1, RFC1, HNRNPA3, RPRD2, SMG7, EIF2A, HACD3, MSL2, DDX21, RSRC2, CDK12, NSFL1C, WDR70, ACAT2, NELFA, DNTTIP2, CAV1, MAPK1, TUBB8, TTLL12, PA2G4, DNM1L, EDC3, GIGYF2, EPB41L2, CLINT1, PALM2AKAP2, ABL2, DNMT1, SEC62, GATAD2A, IGF2BP2, RBM10, ZEB2, BRD3, MYBBP1A, C9orf78, FARP1, ZNF316, RPS27, CHD7, WIZ, XRN2, CAMK4, PLEC, GSDMD, NUMBL, NUCKS1, ACLY, GFPT1, ZC3H18, G3BP2, PPIC, CLNS1A, HNRNPU, CD276, SRF, SLC4A7, NELFE, EIF3C, GTPBP1, AMOT, HDAC4, RPS6, CAP1, AHNAK, TOP1, SEC31A, GIT1, CAPZB, PHF3, LSM14A, ZMYND8, SNRNP70, RBM12B, EEF2, ZEB1, MAP1S, SAMD1, YAP1, MARS1, RPLP0, MAP1B, HSP90AA1, SMARCC1, PSIP1, RBMX, ADSL, PGK1, HNRNPD, STT3B, SRSF1, CHAF1B, EIF5B, SH3KBP1, SRSF11, DENR, POLR1F, VIRMA, PPIG, ARFGAP2, SORBS3, UBAP2L, MTCL1, HDAC1, RBM12, FTSJ1, TMCO6, STK24, CDK14, CECR2, DTD1, PSD3, GSK3B, CRIP2, ERRFI1, SEPTIN9, ZBTB21, TRA2B, PRDX1, PCBP1, PHF6, TCEA1, GORASP2, LMNB1, KIF23, MFN2, DYNC1LI2, HSPD1, FERMT2, MYO9B, WASHC2A, PTGES3, PCM1, ANLN, KTN1, MFAP1, ADD1, PGM1, TOP2A, CD44, TMEM119, SMN1, FOXO3, H1-2, RIF1, BAZ2A, CELF1, MTA1, TNS1, TERF2, FIP1L1, RCOR2, ARHGEF2, RPS3, CAMSAP2, CAD, PPIL4, PI4KB, BIN1, AKAP12, KIAA0930, PGRMC2, CCDC86, H1-5, ACIN1, ITSN1, DIS3L2, REPS1, NCAPH, PAICS, SF3B2, ACTL6A, EPRS1, NPM1, SCAF8, NHSL1, FLNA, NANS, CTPS1, PAK4, STK26, HMGCS1, H1-3, ANXA2, MYL12B, DNM1, CDCA8, GAPVD1, FTH1, NEFM, SRRM2, SERBP1, OSBPL11, DPM1, TJP2, MAP4, CBX3, TK1, TOP2B, HDAC2, LIMA1, BYSL, EIPR1, TJP1, BAZ1B, G3BP1, U2AF2, SCFD1, PNISR, TP53, ZRANB2, MLF2, CTNND1, LARP7, MAPT, CDK2AP2, MYEF2, CD2BP2, SACS, SCRIB, CENPB, IQSEC1, PRKAR1A, NHERF1, CTTN, MKI67, PUM1, NDRG3, HP1BP3, LMO7, TRA2A, CDC42EP4, KRI1, XPO1, RSL1D1, RAVER1, PSMD2, TMX1, AFDN, EEF1D, SAFB, BRD4, CFL1, SEC61B, MATR3, SSB, KIAA1143, HDGF, BUD13, RANBP2, RALBP1, ZFP36L2, MCM2, GTF3C2, NUMA1, PTMA, CLASP1, RBM14, TOR1AIP1, THOC1, PELP1, RPL12, SASH1, PGRMC1, DOCK7, CDK1, SON, ABCF1, PSMC4, ZFR, SGPP1, HNRNPM, SRFBP1, RNF20, ARFGAP1, CCDC12, CLCN7, USP10, BCLAF1, STUB1, LENG1, SMAD2, RBM17, ARHGEF6, RPL18A, DYNC1I2, HDGFL2, MPRIP, HSPB1, RALY, BAZ1A, HNRNPUL2, IFI16, NOPCHAP1, PTDSS2, CIC, TOM1, NONO, NCBP1, PPP1R12A, RPLP2, TPI1, IWS1, ZC3HC1, H1-4, DYNC1LI1, CTNNA1, TMPO, DUT, PPP2R5D, GTF2I, IRF2BPL, IGF2R, MAP1A

Column: noaf033_suppl_supplementary_tables.xlsx-Supp_Table8-Unnamed_1
Genes (38): FUS, FUBP1, TUBA1A, GFAP, EEF1A2, HNRNPA3, CALM3, GNAO1, CAPN2, HNRNPAB, SPTBN1, TRIP6, INA, EEF1A1, DYNC1LI2, HNRNPA1, FGB, SYN1, JMY, ALDOA, FSD1, SERPINA3, TUBB2A, GAS2L1, FGA, DNM2, MYH9, ALB, QDPR, PCBP2, HNRNPA2B1, SPTAN1, KIF1C, SRXN1, S100B, BRSK1, PABPC1, PYGL

Column: noaf033_suppl_supplementary_tables.xlsx-Supp_Table9-Unnamed_2
Genes (602): DDX18, NDUFA8, EIF3L, ALDH9A1, MPI, SDAD1, PPA2, GTF3C2, BOP1, PRRC2C, STMN1, ECH1, PDCD6, NADK2, IARS2, BCAT1, GCDH, RNMT, NUP98, SMARCC2, CAP1, DHRS7, SRP54, LAMP2, SFXN3, USP47, EDC3, DNAJC8, BGN, VAC14, PTPN12, PPP1R12A, GTF2F1, ADGRE5, ERCC6L, HLA-A, PUM3, ACOT9, WDHD1, NUDCD3, NUP214, ETF1, CAT, HNRNPUL2, PPP4R2, HMGCL, TAF15, PRKAR1A, RAB8A, ADPGK, NDUFV2, ACOT2, ACAA1, AGPS, NCAPG, CWC22, PARN, NDUFS8, WDR77, MRPL15, ERO1A, ITPR1, CHID1, ALDH1L2, INTS11, FKBP9, EMILIN1, GTPBP4, ARHGEF7, HPCAL1, P4HA1, MOGS, SEL1L, ATP6V1H, RALY, MRPL16, ANXA4, MRPL44, H1-10, NIPSNAP2, BCAT2, SRR, KIF1B, RNPS1, SH3KBP1, AFG3L2, PCNA, NHLRC2, PPP3CA, ADSS2, SRPK1, GPX1, TUBG1, MGST3, TMEM245, CPOX, SUB1, VPS45, GLB1, UBQLN2, DBT, SEH1L, ARL2, MYDGF, ACACA, KPNA2, RBM39, DBN1, STK26, ABCB6, SPTLC2, GSTM1, ANXA1, COL6A3, COL4A2, U2AF2, VKORC1L1, S100A11, VAT1, SMPD4, CAPRIN1, PRKAR2B, SKP1, HAT1, IMPDH1, PTPA, ASH2L, PTGR1, MAPK14, PSMA6, DHX30, GSTM3, PDLIM1, GSN, GPHN, STIM1, EIF4G1, ZNF638, RECQL, UTP14A, SCARB2, PDXK, COTL1, GNAI2, HP1BP3, ANXA5, USP13, CYC1, POSTN, PTMA, TMED2, AKT1, TPP1, PRRC1, MPHOSPH10, OGT, COL6A2, WDR75, UROD, EPHX1, ABCF2, LMO7, G3BP1, FAF1, IDH3A, SLC16A1, PSMC1, NCAPD2, SRGAP2, LRP1, HECTD1, L2HGDH, PGRMC2, ALG2, PLD3, NCAPH, TPP2, GGH, SRRM2, TBCE, ARMCX3, CAMK2D, SRPRA, BCS1L, SART3, KIF16B, SAMM50, TMEM165, ACOT7, FOXRED1, PPM1G, MTA2, TOP1, GSTZ1, CD63, SUMO1, LAMC1, TPM4, NPC2, SUCLG1, DGLUCY, RPL24, AP1G1, EIF5, SDHA, AP1M1, PLAA, G3BP2, H2AZ1, ZNF326, PDLIM5, PM20D2, SEC23IP, PGRMC1, MTREX, YES1, CNBP, ERP44, SRP14, GNAQ, BPHL, GNA13, NUDC, PRCP, SMU1, EIF3B, ARF5, PITPNB, ZMPSTE24, DNAJA1, MT-CO1, VAPB, CLIC4, HDAC6, SART1, SEC61B, PCK2, LARP4B, YWHAZ, SOD2, EWSR1, SIGMAR1, AP3D1, NOP2, USP10, EIF3H, LEMD3, ATXN10, RTN3, CALU, EMG1, DDX3X, ABHD10, STRAP, CUL4A, ZC3HAV1, BRAT1, SCRIB, PPP3R1, MLLT11, ALDH2, FNTB, DNAAF5, ANP32E, GSTM2, MAP2K2, GEMIN5, BCHE, ZC3H15, ALDH18A1, ATP1B3, GPX4, TOMM70, SMC1A, PQBP1, ANXA7, OTUB1, CSDE1, SRSF11, MRPL38, NRDC, CPSF4, RPS23, CHORDC1, IDH3G, HADH, FLOT1, TMED1, SMC2, LIMA1, AKR1A1, UTP18, KPNA4, RRP1B, ABCE1, NOLC1, ELAC2, HDGFL2, ALDH6A1, SMC3, NUP210, CUL1, CERS2, DNAJC11, GLDC, ZC3H18, PMPCB, CYRIB, PYCR2, ME1, GAPVD1, SCLY, RFC5, NELFB, KHDRBS1, GLUD1, NPLOC4, PLOD2, ECI1, SLC25A1, IDI1, CRTAP, MRTO4, TRIM25, FASTKD2, ARFGEF1, CISD2, FBXO7, CARS1, GPC4, DDX42, NFIB, GFUS, RAVER1, NUP50, MAT2A, EIF5B, ATG3, PAPSS1, GIGYF2, CALM3, DDR2, ADSL, LGALS3, ARHGAP1, TBL1XR1, AK2, CTSB, TUBGCP2, CLNS1A, CORO1B, ETFA, PLOD3, SMC4, DLD, PPP2R5C, LUC7L3, NDUFS3, INF2, BAX, FADS2, CSTF3, HNRNPH3, HDHD5, FSD1, WDR12, GSS, COL1A2, MBOAT7, ABCD3, PLBD2, ERGIC2, ALCAM, SMARCA5, GAA, GFM1, YBX1, RAB5B, DNMT1, ZFR, TIMM23, PSMB8, GPX7, USP14, PGLS, PTBP2, KRT86, SF3A1, CTPS2, TIAL1, PABPN1, LAMB1, PABPC1, PRPF31, MESD, ASS1, GLS, ACTBL2, GRWD1, PTK7, CTTN, BAZ1B, ACTR1B, MMP2, THY1, DYNC1LI2, UTP3, AAR2, NT5E, RPRD2, NOL9, GNA11, NOL11, PDP1, AARSD1, ITGB5, PPAN-P2RY11, UTP4, SUGP2, MLEC, GNL1, RANBP1, CTSC, DUS4L-BCAP29, TWF1, LETM1, TCAF1, EMD, TECR, ALDH7A1, WBP11, GRSF1, POLR1A, EBP, ORC2, YWHAG, ERH, TPM3, TMEM97, ATAD3A, GTF3C1, KDM3B, MYL12A, NDUFS2, ILKAP, EARS2, APOOL, SRSF9, PES1, NDUFA12, TSR1, HACD3, RPL37A, RAD23B, TMED7-TICAM2, EIF3CL, LASP1, SPR, PDS5A, ACAT1, WDR82, H1-0, EXOC4, PRKRA, CSNK1A1, LSAMP, SUMF2, PRKCA, TCEA1, GNS, SMARCA4, PUS7, ACADM, NAA10, ASCC3, XPO5, NUP35, RRM1, DNAJC13, TSPO, UQCRFS1, PSMA1, MTHFD1L, NDUFV1, RANGAP1, SMS, CPS1, MDN1, SAE1, POFUT2, SNRPE, FARP1, EBNA1BP2, ATP5PO, CNIH1, FDFT1, CTSZ, WASHC5, CKAP4, NAA15, HARS1, ANXA2, GAMT, CNN2, GRPEL1, DCTN1, HADHB, D2HGDH, PAK2, PICALM, PIN1, PNN, HIBADH, SUCLG2, SCCPDH, KTN1, NDUFS7, PPT1, BCCIP, EIF2A, HEXA, DDX27, GALNT2, ERGIC3, NBAS, OCIAD2, UBE2L3, ALB, TXNRD1, NIPSNAP3A, DDX52, ACAD10, TOP2A, ISYNA1, CYB5R3, CYP51A1, SUN2, BPNT2, ATP5F1D, EIF4G2, SMARCC1, UTP20, RCN2, UBXN6, CSNK2A1, LRRC8C, ACADVL, PSMB7, PIR, COL1A1, NIPSNAP1, CPSF7, SLC25A22, HACL2, FKBP11, UBR5, CEBPZ, NNT, HMGA1, CD276, SKIC3, YTHDF2, PPID, ECPAS, DPP3, GNAS, MTAP, PCYOX1, NDUFA13, PSPH, TMED4, CSTF1, TNS3, EPHB3, SDHB, IK, TMT1B, DCXR, CDK1, SMARCA1, MYO1C, EIF3G, NLRX1, APP, CARHSP1, PBK, LARP1, LONP2, NEFM, TAMM41, UBAP2L, HSD17B7, DDX24, SELENBP1, SUGT1, TNC, LMNA, RIDA, HSPE1, DUT, NES, DDX21

Column: noaf033_suppl_supplementary_tables.xlsx-Supp_Table10-Unnamed_2
Genes (576): MAN2A1, TMT1B, PGM2L1, SF3B4, NOP2, LMO7, ADPGK, DBN1, NFKB1, GBA1, ECH1, NQO1, ISYNA1, PRCP, LUC7L2, PCID2, MBOAT7, PMPCB, SRP14, SCAMP3, ABCE1, NFIB, SNX6, HPCAL1, UBE2Q1, NUDC, SF3A1, NCAPD2, TMED1, MACF1, PES1, COTL1, S100A11, EWSR1, ASS1, NOL10, UTP20, TOR1AIP1, TRAF2, SAMM50, ADSL, DDX24, THOP1, GPS1, PLIN3, SCCPDH, SRSF9, KRT8, CEBPZ, LARP1, MTA1, APPL1, DIAPH1, PABPN1, GNAQ, PGRMC2, TOP2A, PCK2, SYMPK, STT3B, MRPL19, HECTD1, PRKACA, COL6A2, PPP1R8, SLC25A1, MCM4, NDUFV2, CORO1B, NOL11, EPHB3, LACTB2, GCDH, PLD3, TMEM245, AKR1A1, SCARB1, NCAPH, PSMC1, SLC25A22, H1-0, SUGT1, MPI, MT-CO1, PNN, PRKAR2B, SMPD4, ILKAP, DCPS, ORC2, PPT1, RPRD2, GALNT2, CDK2, SMC4, ATL2, CHCHD3, NUMA1, MCM6, CTTN, DNMT1, NIPSNAP3A, PTGR1, EHD1, SRRM2, EIF2D, ANXA1, KHDRBS1, PDP1, MOGS, MAT2A, SFXN3, CACNA2D1, GSS, APOOL, ANXA5, ZW10, PCYOX1, IARS2, PGLS, ARHGEF2, MYO1C, ACTL6A, ALDH7A1, MON2, SNRPB2, NUP98, SLC16A1, HMOX2, SPR, RANBP3, MRPL44, PDCD6, MTA2, DGLUCY, NUDT21, NARS2, GSTM3, LMNA, ZC3H15, RANBP2, RRP8, ACOT2, GNS, YES1, COPS6, POLR1A, COL1A2, MSH2, FASTKD2, YWHAG, RRM2, WDR77, MTHFD2, HIBADH, DCXR, MAP2K3, MTREX, GLDC, DIS3, DNAJC11, PRPS1, KRT9, GLB1, SRGAP2, YBX1, KPNA3, UROD, CD276, RNMT, NCAPG, ELAC2, SGTA, ALG2, CSPG4, ITPR1, IK, GPHN, SUMF2, STAG2, EIF3CL, EMC1, GNAS, TOP1, FARP1, USP10, CPS1, ZPR1, SIGMAR1, PSMA1, SELENBP1, UBE2L3, ALDH6A1, MARCKS, EBNA1BP2, UBE2D3, PRRC1, HEXA, SEC22B, ALDH1L2, AFG3L2, RECQL, STMN1, SUMO1, MRPS17, ACADVL, ACACA, TMED10, UTP4, MMUT, FLOT1, JPT1, TMED2, ATP5PD, MCCC2, DBT, GTF3C1, BYSL, RPS23, MPC2, PTPA, MMS19, CUL1, LAMC1, PABPC4, CASK, DNAJC7, DLD, AK2, TCEA1, ACOT9, PIN1, SMS, WDR12, BCS1L, D2HGDH, SMC2, BDH2, WDR43, DCAF13, RPIA, MYL12A, LETM1, LIMA1, COL1A1, NAA10, ACAD10, GTF2F1, PLBD2, GRPEL1, HMGCS1, BTF3, GSN, MTAP, ECI1, CYB5R3, KIF16B, LSAMP, CYC1, BAG2, SRSF4, PUS7, GEMIN5, TOMM70, ASNS, NRDC, NDUFS7, PSPH, EIF3I, UBE4B, SERBP1, SART3, PPM1G, ATP5PO, RPL37A, SKIC3, BANF1, DCTN1, HSPA14, TPM4, GSTM1, SMARCAD1, PTGES2, HDGF, COL4A2, HACL2, NPLOC4, CISD2, PLOD2, ALCAM, ABHD10, RBM3, PAXBP1, NELFB, NES, ACADM, PPP2R5C, TPM3, ALDH2, EDC4, MRPL38, HMGCL, EXOSC2, GSTZ1, NAA25, RBPJ, LRP1, CKAP4, CKAP5, ARF5, CRTAP, UBXN4, DPH2, BIRC6, PQBP1, NEFM, UCHL3, SRI, ME1, PPP4R2, BOP1, MAPK14, COL4A1, BCAT2, HNRNPUL2, PPAN-P2RY11, NOLC1, SLC25A24, STAT3, THADA, TNC, PPP1CC, NDUFA12, MGST3, VRK1, TXNL1, ITGB5, TRMT1, CTSB, FKBP11, NIPSNAP2, MRPL15, PLAA, UBXN6, MEMO1, STIM1, NUP214, SMU1, SDHB, BUD23, GTF3C4, VKORC1L1, ATP6V1C1, SMARCC2, DUS4L-BCAP29, TMED7-TICAM2, UBR4, SEC61G, EIF3G, PPIH, YTHDF2, EIF4G1, EIF5, ACIN1, DUT, POP1, H1-10, TSPO, CWC22, ADSS2, EIF5B, GSTM2, P4HA1, UCHL5, EIF4B, PHKA1, RANBP1, RCOR1, VPS53, EIF3L, ATXN2L, GLUD1, NT5DC1, EIF4E, IMPA1, RANGAP1, QRICH1, DCAF7, SUCLG1, HP1BP3, POSTN, EIF3J, MRTO4, STC1, PBK, ETF1, SEC61B, BGN, DNAAF5, COL6A3, CD63, PRKRA, PTPN12, PTBP2, HDGFL2, PICALM, SMARCD1, POGZ, EIF2A, ANXA7, ZFR, FADS2, CTNNA1, CSNK1A1, ALG3, RALY, RIDA, MESD, PRPF31, GTPBP4, ENO3, EMILIN1, LARP4B, ECI2, CYP51A1, HSD17B7, PABPC1, GNA11, G3BP1, PGRMC1, GPX4, BPHL, RPL24, EIF3H, LAMB1, RRP1B, PDXK, RAB8A, RBM4, ZC3HAV1, GRSF1, SMARCA4, LGALS3, BCCIP, NUP50, PPA2, KTN1, UQCRFS1, WDR82, PLRG1, PTK7, DDX18, SEL1L, HLA-A, METTL13, TCAF1, EMG1, PPID, RIC8A, ATP1B3, NDC1, MTPN, CSDE1, TRMT61A, SOD2, RAB3B, MRPS9, SEH1L, STRAP, ATG3, ACAA2, TRIP13, MDN1, NAT10, BAZ1B, ATP5F1D, GAA, U2AF2, LAMP2, PDHA1, NMT1, HELZ, OCIAD2, NNT, CALM3, HNRNPH3, SNRPE, CHID1, CARS2, ACOT7, GTF3C3, INTS3, TARS2, RTN3, GRWD1, NUP153, ABRACL, HMGA1, KPNA4, CTPS2, NDUFA8, ACLY, NDUFS8, MMP2, ZC3H18, SCYL1, TAMM41, ORC3, KPNA2, CPSF4, ANP32E, MAPRE1, PPP3CA, DDI2, DDX21, TMED4, UBE4A, NPC2, PM20D2, FUBP3, ATP6V1H, SUCLG2, MTHFD1L, ALB, SEPTIN7, SART1, EIF4G2, SRPK1, CHORDC1, CDK6, TPP1, UTP6, OGT, ERCC6L, IDH3G, EPB41, WDR36, OTUB1, VAT1, NIP7, PMVK, TUBGCP2, PITPNB, RRM1, EIF3B, NIPSNAP1, RNPS1, SUN2, DHX30, UBAP2L, TBL1XR1, TRIP6, GLS, HADHB, PHF5A, SRP54, CAPRIN1, GTF3C5, TSR1, EIF2B3, GFM1, RCN2, AARSD1, DNAJC13, GPX1, CARS1, LASP1, RAB29, DNAJA1, TIMM44, RBM12, PIR, NT5E, BCLAF1, TMEM109, ARL2
